Source: Rummagene, which extracts columns of genes from supplementary tables. Genes are given as human symbols even where the study used another organism, and not in the table's order.

Genes (8): CASP1, CASP8, NLRP3, PSTPIP2, RBCK1, RIPK1, RIPK3, TNFAIP3
Column: fcimb-10-00238.nxml--PANoptosome_component
Caption: diseases including autoinflammatory and neurodegenerative diseases, cancer, and susceptibility to pathogenic infections (Figure 1B, **Table 1**)  A list of PANoptosome components and associated human diseasesNLRP3RIPK3RIPK1ASCCASP1CASP8TAK1A20HOIL-1PSTPIP2

Paper: PMC7283380
